Source: Rummagene, which extracts columns of genes from supplementary tables. Genes are given as human symbols even where the study used another organism, and not in the table's order.

Genes (6): ENTPD1, GAPDH, NOS3, PROCR, TF, TFPI
Column: pone.0115163.s004.docx-0-Gene
Caption: Green and ROX reference dye (Invitrogen) with in-house designed primers at 250 nM concentration (**S1 Table**)  Gene primers for in vitro qPCR analysis.(DOCX)  Click here for additional data file

Genes (5): ENTPD1, NOS3, PROCR, TF, TFPI
Column: pone.0115163.s001.xlsx-In_vitro_data_PCR-gene
Caption: vitro metrics of EOC phenotype. Raw data can be found in the supporting files (**S1 File**)  Raw Data. File contains raw data from all in vitro, ex vivo, and in vivo experiments.(XLSX)  Click here for additional data file

Paper: PMC4272299
